Paper: PMC8960121
Gene lists read by software from the paper's tables and supplementary files (Rummagene). Names were converted to human gene symbols, whatever the organism studied; row order is not kept.

Column: Table_1.docx-0-Antibody
Caption: Histological sections were incubated overnight at 4°C with the following primary antibodies ( **Supplementary Table 1**)  Click here for additional data file
Genes (6): CYP17A1, UCHL1, UTF1, SOX9, SALL4, LIN28A
